Paper: PMC12822008 (part 2 of 3)
Gene lists read by software from the paper's tables and supplementary files (Rummagene). Names were converted to human gene symbols, whatever the organism studied; row order is not kept.

Column: 12933_2025_3034_MOESM1_ESM.xlsx-Table_S34-Unnamed_9
Genes (640): MXRA8, CUZD1, MME, PLAUR, PLIN1, SERPING1, AMBP, EDIL3, CCL27, TNFRSF10C, F13B, CLEC5A, ITGA11, CCL15, ROBO1, PON3, LAMP3, MMP10, FGFBP1, PSAPL1, THY1, AMY2A, C1orf56, KCTD5, ANXA10, TSPYL1, SUSD5, XG, IGFBP1, SIT1, MCAM, EDAR, EGFL7, CRISP2, C6orf58, DCBLD2, CDCP1, MMP3, GDF2, COL3A1, BTLA, SCRIB, ENPP7, VWC2, SOST, ACP5, GGT1, ADGRB3, NTRK2, CREG1, CCL28, COL9A1, MRPL46, KLK13, OBP2B, CCN2, NFX1, TK1, PHOSPHO1, ITGAV, F12, TANK, CDH2, ERP44, IL1R2, CD300LG, KIF1C, ACE2, SSC5D, TNFSF13B, ACP6, LRFN2, IL16, ACADM, KLRB1, SPESP1, APOBR, ZNRD2, PRSS27, SCGB1A1, PENK, GALNT10, GRP, MST1, REN, BCAT1, CCL16, HDGF, DPT, FABP9, ENPP2, PCDHB15, CST6, CALCA, VCAN, APOH, GSTT2B, CDHR1, PCDH1, DSG4, CX3CL1, VTCN1, SH2D1A, IFNAR1, BTD, GCLM, CCN5, CD244, ANGPTL1, FCAR, PRKAG3, HS3ST3B1, TPSD1, LATS1, NFIC, CALB1, HSPB6, PLA2G15, CRELD1, GPRC5C, SLITRK1, TPPP3, VEGFB, CFH, CD300C, EFCAB14, KLK14, NPTX1, ARSA, CDK5RAP3, FGFR2, PLB1, PREB, DLL1, PLA2G1B, TDO2, DKK4, TGFBI, PTPN6, VWC2L, COL4A1, CASP9, B4GAT1, SETMAR, REG3A, MEPE, DMP1, CSNK2A1, PTPRR, SLITRK6, EDN1, ISM1, DKK3, KDR, CD58, GALNT2, PLA2G10, LTBR, OCLN, LTBP3, CRYBB2, LRP11, FOLR2, SCGB3A2, GNPDA2, RCC1, DYNLT1, CA6, FUT8, ART3, MMP1, NT5C, ENPP6, TIMD4, PHYKPL, IFT20, CIMIP4, LECT2, NRTN, GIMAP8, SFRP1, CXCL1, FBP1, CALB2, C2, INSL5, CTHRC1, AHNAK2, LACRT, TFRC, MRPL24, EGFLAM, ANKRD54, GFRA1, GPD1, SMOC2, COMP, SWAP70, RPL14, CHLSN, ADAMTS15, RSPO3, PAM, CSF3, AFAP1, RANGAP1, SPARCL1, LUZP2, LILRA6, EDA2R, LYPD8, LBP, THBS2, NPPC, CD14, PDGFA, SDHB, CLMP, PRG3, AGER, SNCG, CSTB, WFDC12, PRKAR1A, CD36, HSPG2, IL2RG, VMO1, DSCAM, MYBPC2, WAS, SEPTIN8, PCDH17, NPY, C8B, LONP1, CLEC12A, ALDH2, FGFBP3, SERPINF1, STAM, SF3B4, OGN, SCN4B, CRTAM, GCG, CEBPA, PSPN, IFNG, MEP1A, CCL19, TLR3, VAMP5, KAZALD1, MMP13, SERPINI1, F2, SELP, LAMTOR5, NDST1, AIF1L, SOD3, MERTK, NTF3, KIT, IL22RA1, LILRB2, FGL1, CRIM1, POMC, GRSF1, MOG, DPP7, LY75, NRCAM, DNAJB14, NCAM2, SELE, KLK1, SERPINC1, PRDX1, SCGB3A1, CHAD, ODAM, SEL1L, FSHB, CCN3, CSPG4, SIGLEC5, OPTC, PLG, THBD, PODXL2, HNRNPK, FGF23, CD207, CRH, CD274, SUSD1, CFP, CD34, BRK1, NAGPA, ADAMTS16, NOTCH1, CRYGD, LILRA5, PRDX6, PPY, MEGF9, KLRD1, STAB2, NOMO1, SYT1, SLAMF8, PPP1R12A, ITPA, TMPRSS5, TIE1, HSD17B3, WARS1, APOD, AHCY, CCN4, APOF, SFRP4, CDH22, C1QTNF5, NTRK3, TIMP1, TFPI, CLUL1, SLAMF1, AREG, CTSB, CCL17, LCP1, IFNGR2, TNFRSF21, HYAL1, CYTL1, NCAN, LEP, SEZ6L, NRP1, SLC39A14, CXCL17, SPTLC1, SFTPD, SPRR3, SHBG, TYMP, FOLR1, BAIAP2, TIGAR, MFAP4, AKAP12, KIR2DL2, LPL, CD80, CORO1A, BST2, TF, RNF149, FCN2, CDHR2, SAT2, DCN, ICAM1, CXCL10, FCER2, HMCN2, LDLRAP1, IL17C, C2orf69, SCGB2A2, RBP7, LAMA4, PYDC1, CD59, EDF1, LMNB1, TPSAB1, PCYT2, C1QA, GPHA2, PRL, ADAM15, PDIA5, TGM2, SLITRK2, MCEMP1, TAFA5, INSL4, CST5, GM2A, SORCS2, PSG1, OMG, HEPACAM2, CELSR2, APOA2, ADAMTSL5, TGFB2, NELL1, RAPGEF2, S100A13, CTSC, CTSO, TNC, FCAMR, GLYR1, FOLR3, GFAP, GPKOW, BPIFB2, SCARF2, COL28A1, CAPG, M6PR, SPINK2, CELA3A, IL19, LYN, RNASE1, CSF2RB, LDLR, TNFRSF4, PLXDC1, CLEC4C, FEN1, IL2RA, SLC4A1, IL18R1, NCAM1, SH3GLB2, CEP112, PLAU, OSTN, LGALS3, GPR158, PCDH7, SEMA7A, SNX15, LAIR1, PRSS8, RCOR1, MRC1, CDHR5, PTN, DSG3, FCN1, SMARCA2, CA5A, AGXT, SV2A, ANGPTL7, PROK1, WIF1, HSD11B1, WFIKKN1, TNFSF8, TNFSF10, GHRL, NFYA, NEFL, CGA, IL1R1, PTEN, CD74, FCRL5, ADAMTS8, HMOX2, HSD17B14, AAMDC, ATRN, GOT1, FGFR4, MAN1A2, F7, APEX1, ATXN2L, CTRL, ECHDC3, FN1, FLT3, ADGRG2, FCRL3, CALCB, FSTL1, ATP1B2, CLGN, CNTN3, RGMA, SELENOP, MRI1, TSHB, CST1, ICOSLG, VEGFD, SRPX, EPPK1, C7, CD33, NPR1, CNTN5, CERT1, NXPH1, PBLD, TNFRSF10A, NGRN, FLT3LG, GFRAL, COL9A2, SKAP1, S100A3, CFD, CFI, DIPK1C, WNT9A, FLT4, PTH, IL7R, TRAF3, HAVCR2, GAL, MAN2B2, KIAA0319, CBS, FABP4, CLEC4M, VWF, LAMB1, ACSL1, PON1, PTPRC, AK1, MEGF10, PZP, NAMPT, ADIPOQ, SCGN, GZMB, PFKFB2, THOP1, TSC22D1, DPEP1, THBS4, NMI, IL36G, PRELP, NCS1, MMP12, GLA, LRPAP1, APOM, HPGDS, MAMDC4, LTA, SEC31A, NT5E, CHGB, ADM, IGFBPL1, CLEC6A, CD99, APCS, EPHX2, CCL21, TNFRSF17, KIRREL2, FOLH1, TLR2, CLEC4A, PTPRF, C1QTNF9, TREML1, CTSL, GALNT5, PCDH12, AZU1, PALM, PGLYRP4, LRTM2, WFIKKN2, CR1, HEPH, DTX3, MFGE8, LY6D, TNFRSF6B, SCN2B, MYOM3, FAS, STX16, IQGAP2, ELAVL4, ADGRF5, GFRA2, NHLRC3, MICALL2, BSG, DNER, MAPKAPK2, AMN, TYRO3, CXCL9, SIGLEC7, COL15A1, PYY, ADA2, TARS1, ADGRD1, ULBP2, B2M, ENTPD2, AKR1C4, PRRT3, RBFOX3, CXCL11, MBL2, CAPS, TGFA, SERPINB9, TCN2, HRC, RRM2, SSC4D, MIF, FCRL2, IDS, PDGFC, CLSTN3, SCT, TGFBR2, PARD3, ERN1, INSR, ENG, CPLX2

Column: 12933_2025_3034_MOESM1_ESM.xlsx-Table_S34-Unnamed_10
Genes (221): MAMDC2, CD5, MMP9, PLIN1, LETM1, BST2, CD74, THOP1, CHRDL1, AGRP, CD99, CDH15, PSPN, PLTP, CCL23, KLK4, SORT1, CALCB, VEGFA, THBS4, DPT, NRCAM, OSCAR, DSG4, TNFRSF8, MST1, FURIN, LECT2, RSPO1, PXN, EDA2R, NEFL, B4GAT1, MLN, GZMA, CD22, KRT19, CD93, CXCL17, CXADR, FABP2, IDUA, SIGLEC6, ISM1, CTSL, WFIKKN2, SUMF2, AGR2, SPINT1, KRT8, LGALS4, CSF3, CDH23, PTPRB, SPINK1, EFCAB14, IL1RAP, PTN, PGA4, CES2, REN, IL17C, AGRN, ICOSLG, PPP1R9B, XG, MEGF9, NPDC1, FST, IL18R1, DMP1, ALDH3A1, GIPC2, CXCL13, TNNI3, MSR1, ZNRD2, CCN3, CES1, CD1C, LGMN, HRC, CLEC4G, IGDCC4, AFM, CD276, TACSTD2, GSTA1, GPRC5C, CEACAM6, SCG2, HSDL2, MMP3, TNFRSF11B, SCN4B, CEACAM5, TNFRSF17, SORCS2, SPON2, RAB6A, HSD11B1, VIT, ATXN2L, TNFRSF4, PLAT, SHBG, LAMP3, CTHRC1, CHCHD10, CPM, AMIGO2, PON1, VWC2, CCL20, GAS6, SSC4D, MMP12, GAST, AMBP, TYRP1, IL6, CCN4, PCSK9, CDC27, CD34, CCL14, TINAGL1, KIT, HAVCR1, IL36G, CILP, FCER2, ENPP5, THBS2, ADA2, FBLN2, ADM, FABP1, ELN, MYBPC1, PHOSPHO1, IL7R, GRPEL1, CDCP1, CKAP4, MET, B2M, EPS8L2, LTBP2, PCBD1, LBP, PRSS8, CGREF1, MYL11, ITGBL1, SFRP4, LRP11, LRRN1, GPR15LG, STC2, ACVRL1, LRIG1, CHAD, SERPINA3, ADAM12, CDSN, CA14, ACE2, CRELD1, ATRAID, GDF15, YAP1, GFRA1, FCAR, CDHR2, LCP1, CLEC1A, HGF, DKK4, RETN, TFRC, ADGRG2, LRTM2, CLEC6A, CHGA, LPA, TCTN3, RBP2, HEG1, CD300A, ENPP6, SULT2A1, OXT, FABP4, COL3A1, IGFBP7, TIMP2, RGMA, NPL, ENPP2, FLT4, LAG3, APOC1, DTX3, TGFBR2, GRP, SCARF1, MMP7, SOD1, LILRA5, NPPB, TNFRSF12A, BCAN, GIMAP8, ASGR1, ERBB2, GGH, BPIFA2, TNFRSF10A, RBFOX3, CLSTN2

Column: 12933_2025_3034_MOESM1_ESM.xlsx-Table_S34-Unnamed_11
Genes (81): ALPP, DPP4, REN, S100A12, SEPTIN3, LAMP3, LRRN1, NEFL, TFF3, FGFBP1, NRP1, IGSF8, SERPING1, PALM, MSR1, EGFR, TNFRSF8, IGDCC4, TNFRSF6B, SFTPA2, CEACAM5, PDCD1, ADGRG2, NFASC, CDCP1, WFDC2, PGA4, ICAM5, PRSS8, BTN3A2, SIT1, KIR2DL2, CD5, TNFRSF10B, CA6, ADAMTS15, ENPP5, ULBP2, ADAM8, FOLR1, IL15, APOC1, RAB6A, PLAT, IL22, PRSS2, CRIP2, ADGRG1, PTPRB, THY1, CXCL17, ALDH3A1, IL7R, IFI30, CHGA, EDA2R, RBFOX3, KLK4, KITLG, NCAN, CTHRC1, APOM, PGF, CILP, IL6, CCN3, FGF23, FABP4, SERPINA4, TREM2, HAVCR1, TYRP1, BCAN, MMP12, KIT, DPP6, CALCA, SIGLEC10, SPINT1, TFRC, ADGRD1

Column: 12933_2025_3034_MOESM1_ESM.xlsx-Table_S34-Unnamed_12
Genes (98): WNT9A, ACTA2, CDH2, ITGA11, SPON2, ACE2, OMG, SPINK4, OCLN, FABP3, COL6A3, TNFRSF11B, LTBP2, CCN5, EGFL7, NEFL, LGALS1, OSCAR, FSTL1, PSG1, CDCP1, MILR1, IL6, HAVCR1, SEPTIN8, IL4R, HEG1, EDA2R, RNASE4, LMOD1, TIMD4, TNC, EGFR, MPO, REG3A, LRRN1, FBLN2, FCRLB, PRSS8, NECTIN4, AGR2, ULBP2, SDC1, CD302, PGF, MERTK, SPINT1, CRIP2, CEACAM5, LY9, NCAN, HSPG2, ADA2, IL19, BCAN, AGRN, LTBR, DSC2, WFDC2, CXCL13, HPGDS, MRC1, NPPB, ELN, BTN2A1, CD300C, KRT19, RETN, SIGLEC8, CHI3L1, CCN3, PENK, CCDC80, MMP12, CA6, LILRA5, KLK4, FASLG, TNFRSF14, CLEC14A, BSG, REG4, TAFA5, TYRP1, CLEC6A, ADAM12, ITGAV, AMBP, ATRAID, PRG2, NELL1, VSIG2, CNTN5, CBLN4, GDF15, CTHRC1, CX3CL1, ADAMTS13

Column: 12933_2025_3034_MOESM1_ESM.xlsx-Table_S34-Unnamed_13
Genes (646): VMO1, NCAM2, SCGB3A2, DLL1, NUDT10, WAS, IL36G, TGFB2, THBD, TNFSF13B, CD58, COL4A1, NEFL, STAB2, LEP, CD34, PTN, C2, CD33, FBP1, FLT4, DMP1, ALDH2, PTPRR, DKK3, HAVCR2, FCRL5, TIE1, LY75, IL17C, TNFRSF4, CA5A, NOMO1, TNFRSF21, CLSTN3, SPINK2, CCN4, COL9A1, C1QTNF5, SCN4B, FGFBP1, PRKD2, TFRC, MBL2, LILRA5, IL18R1, SCARF2, LBP, LY6D, COL28A1, MCAM, IL22RA1, HS3ST3B1, ERN1, SYT1, IL1R2, BCAT1, MST1, FCER2, ADM, CTHRC1, CEP112, TIGAR, PREB, ENPP7, WNT9A, SUSD5, CDK5RAP3, TMPRSS5, SIGLEC5, CNTN5, IL7R, PTEN, VAMP5, DSG4, CFP, SLITRK2, SLAMF8, SERPINB9, ADGRG2, S100A13, RBP7, PCYT2, ENPP2, TNFSF8, CCL28, IL1R1, LDLR, IQGAP2, LGALS3, SPINK5, CR1, LATS1, WFIKKN1, CCN5, APOF, GPD1, PENK, SOST, THBS2, PLB1, CXCL17, RNASE1, SLC4A1, DNAJB14, CTSL, ANKRD54, CALCA, FLT3LG, BAG6, CLEC4C, REG3A, CRELD1, APCS, WIF1, TSC22D1, GALNT5, PTPRF, BRK1, ERP44, SIT1, CD36, CCL27, IL16, GCG, NPPC, SCT, BSG, HSD11B1, LRPAP1, INPP5D, ADIPOQ, GPHA2, FOLH1, SCN2B, WFDC1, F2, APEX1, FSTL1, AAMDC, MYBPC2, CDCP1, MFAP4, PON3, FGL1, TFPI, CD74, NPTX1, ACADM, LRFN2, F13B, CRISP2, FGFR2, BTD, HSPG2, NXPH1, DYNLT1, NGRN, SELP, REN, CCN3, C1QTNF9, ITGAV, PBLD, SEPTIN8, TNFRSF6B, CSPG4, OBP2B, GCLM, OCLN, KIRREL2, PRDX1, NFIC, ECHDC3, LAMA4, LTA, HNRNPK, EGFLAM, BTN3A2, HRC, F7, ADAM15, ANGPTL7, IFT20, PPY, RGMA, HYOU1, CRYGD, AFAP1, CRH, M6PR, TRAF3, CALB1, PHYKPL, MAMDC4, CCL19, MERTK, LRTM2, GOT1, CNTN3, OPTC, FEN1, PROK1, ADGRB3, CDHR1, HSPB6, ACSL1, TNC, LILRB2, KLRB1, MCEMP1, CX3CL1, LDLRAP1, CA6, WFDC12, VIPR1, TGM2, SCGB3A1, GIMAP8, TGFA, KLB, B2M, DNER, MICALL2, AZU1, TPSAB1, PRG3, MYL11, RPL14, GPKOW, PCDH7, PCDH1, LPL, SKAP1, SOD3, EGFL7, EPHX2, SLC39A14, KLK13, TDO2, CST5, SSC4D, PYDC1, CSF3, CST6, RNF41, PLA2G1B, SFRP1, CASP9, LONP1, F12, ISM1, AMY2A, AIF1L, KIF1C, PSG1, TNFRSF10C, LCP1, ATXN2L, VWC2, GALNT10, LAIR1, CDH2, TACSTD2, CXCL11, PFKFB2, PLAUR, CTSB, NTRK3, COL15A1, OGN, DPEP1, PLA2G15, CA9, CD300LG, CD207, PSPN, TARS1, CLEC6A, FGFR4, FSHB, DIPK1C, SERPINF1, CHAD, IFNG, FCRL2, CXCL10, LECT2, FCRL3, TF, MOG, CTF1, SRPX, SCGN, SPRR3, MMP1, CHGB, GAS2, LYN, APOBR, LACRT, SWAP70, MAPK9, GFRAL, POMC, MRC1, BST2, AGER, NT5C, CD14, GGT1, CLGN, IGFBP1, MYOM3, DPT, SAFB2, CXCL16, RANGAP1, RPS10, S100A3, SV2A, GFRA1, NRP1, CUZD1, AREG, CST1, ALPI, SSC5D, HPGDS, CLEC5A, CCL21, WARS1, TYMP, CIMIP4, C2orf69, CTSC, ADGRD1, PTH, CPLX2, COL3A1, ANXA10, CTSO, CCL16, NFX1, FGFBP3, EDF1, MIF, IFNAR1, FOLR2, PRKAG3, CCL17, BTLA, SORCS2, GALNT2, SEZ6L, PRELP, SHBG, CRYBB2, KLRD1, MEGF10, TGFBR2, KDR, HEPACAM2, THBS4, CELA3A, TNFRSF17, C6orf58, SFRP4, KEL, SCRIB, AMN, CFD, LAMP3, KIAA0319, SEMA7A, PDGFC, SERPINC1, GM2A, OSTN, AHNAK2, NELL1, HIF1A, IGFBPL1, THAP12, CD244, FCN1, TLR2, PGA4, VCAN, KIT, MME, ACP6, PTPRC, ADAMTS16, BPIFB2, MRI1, MXRA8, SCGB1A1, MMP3, PRKAR1A, PLIN1, INSL4, PODXL2, CD80, SMARCA2, NMI, STAM, FABP4, ITGA11, ENPP6, ULBP2, AGXT, FN1, FAS, GLYR1, PON1, MAN2B2, GLI2, HMOX2, PRDX6, CAPS, GPRC5C, ICOSLG, FCAR, CRIM1, SIGLEC7, NCAN, ODAM, TAFA5, NT5E, LTBP3, ADA2, DPP7, NOTCH1, TNFRSF10A, PRL, APOA2, TPPP3, ADAMTSL5, THY1, SDHB, SMOC2, SPTLC1, CFH, COMP, CLEC4A, IL2RA, SEL1L, ADAMTS15, MRPL24, HSD17B14, GDF2, CD300C, PDIA5, FOLR1, PCDH17, LMNB1, VTCN1, MAPKAPK2, MMP12, TANK, SAT2, CD99, FGF23, FABP9, DSG3, RRM2, CAPG, HDGF, PRSS8, GSTT2B, CALCB, CYTL1, AKR1C4, SH3GLB2, C7, HSD17B3, ATP1B2, TK1, TCN2, SNCG, NRTN, FCN2, CRTAM, GAL, CEBPA, SCGB2A2, FLT3, GFAP, B4GAT1, CSNK2A1, LILRA6, OMG, IDS, ADGRF5, PARD3, APOH, EFCAB14, CDH22, PTPN6, PGLYRP4, AHCY, CCL15, IL5RA, TIMD4, SLAMF1, CLMP, RAPGEF2, PALM, SLITRK1, PZP, ENG, FOLR3, XG, DSCAM, SFTPD, VWC2L, KLK6, GFRA2, MFGE8, CELSR2, S100P, CSF2RB, MMP10, HYAL1, WFIKKN2, CD274, TSHB, GPR158, CRHBP, EDIL3, SF3B4, APOM, SPINT1, GHRL, EDN1, CLUL1, CDHR2, C1orf56, HMCN2, KAZALD1, ACE2, SERPING1, NDST1, PAM, MEGF9, ITPA, SNX15, SPESP1, PRRT3, THOP1, CERT1, DKK4, KCTD5, SH2D1A, TIMP1, NRCAM, GRSF1, TGFBI, LYPD8, PVR, COPB2, MMP13, NHLRC3, DTX3, IL2RG, MEPE, LTBR, CXCL1, VWF, ATRN, DCBLD2, INSR, SLITRK6, GLA, SETMAR, NFYA, RBFOX3, VEGFD, GRP, RCOR1, CSTB, TLR3, MSLN, AK1, CD59, MAN1A2, HEPH, CDHR5, ART3, TNFSF10, IFNGR2, NCS1, TPSD1, NTF3, CHLSN, CXCL9, PLAU, SEC31A, NPY, CFI, LAMB1, SPARCL1, EDA2R, SUSD1, CALB2, ZNRD2, KLRF1, CLEC12A, TSPYL1, PSAPL1, CORO1A, ACP5, FUT8, LUZP2, BAIAP2, KLK14, C8B, CBS, ROBO1, CREG1, INSL5, RNF149, NTRK2, SELENOP, ELAVL4, AKAP12, GZMB, FCAMR, ADAMTS8, ICAM1, VEGFB, PLA2G10, PHOSPHO1, SELE, CGA, PACS2, CTRL, RCC1, MRPL46, PCDH12, SERPINI1, APOD, MIA, PCDHB15, KIR2DL2

Column: 12933_2025_3034_MOESM1_ESM.xlsx-Table_S34-Unnamed_14
Genes (228): SORCS2, BCAN, ICOSLG, B4GAT1, FBLN2, CA14, CD34, REN, HGF, COL15A1, PLA2G7, CD300A, GPR15LG, RBFOX3, IL1RAP, BST2, LTBP2, NPDC1, ENPP5, IL36G, TNFRSF10A, TNFRSF12A, LRIG1, IDUA, CDH15, CTHRC1, OXT, CHGA, EFCAB14, RAB6A, SSC4D, CDCP1, CD300C, PHOSPHO1, PRSS8, PLTP, CHAD, SPINK1, LAMP3, IL18R1, CDH23, CPM, FABP4, TNFRSF10B, RETN, C1QA, SORT1, IGDCC4, CD74, CCL23, CRELD1, CHCHD10, ISM1, CDC27, FCER2, STC2, CLEC6A, TACSTD2, LETM1, TFRC, HSD11B1, SFRP4, GRPEL1, HSDL2, CD5, AMY2B, CHRDL1, VWC2, NEFL, GIPC2, KLB, PTPRB, CTSL, CXCL17, MSR1, KLK4, CLSTN2, LCP1, TINAGL1, KIT, GAST, CILP, NRCAM, MYBPC1, ANGPTL3, TNFRSF4, XG, KRT19, DMP1, ADA2, NPPB, THOP1, CDH2, CDSN, YAP1, TNNI3, PCSK9, MMP9, ADGRG2, IL17C, VIT, PPP1R9B, THBS4, ALDH3A1, RBP2, TCTN3, GAS6, ELN, THBD, WFDC2, DSG4, PTN, MMP12, HAVCR1, ADAM12, SPINT1, SCARF1, CES2, TNFRSF11B, SOD1, LRP11, ZNRD2, PLAT, ATRN, GGH, GIMAP8, DTX3, IL7R, FABP2, CKAP4, ENPP2, TNFRSF8, ADM, HRC, THBS2, FCAR, GSTA1, LPA, GZMA, EPS8L2, CD276, SERPINA11, SERPINA3, RGMA, B2M, AGRN, CD1C, MMP3, SUMF2, AMBP, MFAP4, CLEC1A, IL6, CEACAM5, LECT2, PSPN, SCG2, LGMN, VEGFA, MMP7, FURIN, EDA2R, LGALS4, ASGR1, PGLYRP1, IGFBP7, AGRP, SULT2A1, ATXN2L, GDF15, ERBB2, MET, CLEC4G, MLN, CCN4, CCN3, CCL20, LILRA5, AMIGO2, CD22, TNFRSF17, CSF3, TGOLN2, ITGBL1, SCN4B, HS6ST1, LAG3, MST1, DKK4, CD99, LRTM2, FST, FLT4, PCBD1, PXN, CXCL13, RSPO1, CEACAM6, CES1, ENPP6, WFIKKN2, OSCAR, ATRAID, MYL11, CXADR, PON1, MAMDC2, ERN1, DPT, PGA4, CD93, LRRN1, TIMP2, MAN2B2, APOM, CCL14, ACVRL1, CALCB, TGFBR2, GRP, AGR2, ACE2, PLIN1, APOC1, LY6D, KRT8, NPL, GPRC5C

Column: 12933_2025_3034_MOESM1_ESM.xlsx-Table_S34-Unnamed_15
Genes (82): ICAM5, SEPTIN3, SERPINA4, SIGLEC10, IGDCC4, S100A12, PGF, WFDC2, SIT1, CHGA, KITLG, TYRP1, TREM2, RBFOX3, CDH23, CRIP2, ULBP2, CXCL17, DPP4, RAB6A, HJV, ALPP, ADGRG1, HAVCR1, ENPP5, IL15, APOM, IL22, CD5, BCAN, FABP4, ANGPTL3, TGOLN2, IGSF8, PRSS8, PTPRB, NFASC, CCN3, BTN3A2, SERPING1, ADAM8, PLAT, REG1B, LRRN1, PRSS2, CA6, ADGRD1, TNFRSF6B, TFRC, SPINT1, FGF23, REN, NCAN, IL6, IL7R, APOC1, DPP6, NEFL, TNFRSF8, FOLR1, EGFR, ACTA2, KLK4, LAMP3, KIR2DL2, THY1, EDA2R, CDCP1, CILP, APOF, KIT, CEACAM5, ADAMTS15, ADGRG2, LY6D, TNFRSF10B, CTHRC1, MMP12, ACP5, CALCA, SFTPA2, ALDH3A1

Column: 12933_2025_3034_MOESM1_ESM.xlsx-Table_S34-Unnamed_16
Genes (93): CLEC3B, LTBP2, OCLN, LY9, CCN5, SDC1, MPO, IL6, RARRES2, MMP12, MMP7, CCN3, TNFRSF11B, FCRLB, MERTK, BSG, PLXNB2, KITLG, VSIG2, ULBP2, CHI3L1, BCAN, EDA2R, HEG1, CDCP1, PGF, PSG1, CDH2, SPINT1, FSTL1, CEACAM5, VWA1, COL6A3, CRIP2, CLEC14A, NPPB, HPGDS, AMBP, ITGA11, PRSS8, TIMD4, CRELD1, TNC, ITGAV, CTHRC1, WNT9A, CCDC80, RNASE4, CA6, CD79B, CD300C, FABP4, PRG2, AGR2, HAVCR1, IL4R, REG4, PON1, EGFL7, ENPP7, FABP3, ATRAID, NCAN, NEFL, NECTIN4, HSPB6, SPINK4, ELN, ACTA2, FETUB, WFDC2, ADAMTS13, CLEC6A, CNTN5, TYRP1, SEPTIN8, HSPG2, SPON2, TFRC, GDF15, PILRA, ADAM12, ADA2, LILRA5, LTBR, BTN2A1, OMG, REG3A, EGFR, IMMT, FBLN2, LMOD1, ACE2

Column: 12933_2025_3034_MOESM1_ESM.xlsx-Table_S34-Unnamed_17
Genes (608): CD22, PPY, SEC31A, GHRL, ACY3, LDLRAP1, LAMA4, PTN, PAM, PENK, ADM, COL28A1, CXCL16, ATRN, NCAM1, IFT20, CRTAM, CEBPA, LDLR, TNFRSF17, MMP9, RBP7, CRELD1, SLAMF1, TGFBI, MMP3, ENPP7, RCC1, VAMP5, ADAMTS8, RGMA, LMNB1, CD33, PRL, BRK1, HNRNPK, TNFRSF10A, THOP1, MUC16, NPTXR, PLA2G15, PVR, EDIL3, MICALL2, FN1, SCARA5, CDHR5, KIRREL2, PREB, CCN4, MAMDC4, IL7R, NPY, KDR, TCTN3, IL2RG, IFNGR2, ADGRD1, TIMD4, PRSS8, PHOSPHO1, CXCL9, C7, HMCN2, PON3, TFPI, APOD, APEX1, DPEP1, F2, IL1RN, CD200, SPESP1, CREG1, AHNAK2, TF, RELT, B4GAT1, RNF149, SDHB, CSF3, MEPE, MYL3, SCN2B, SERPINF1, CASP9, CCN3, SERPINI1, RAB37, SPINK2, SEMA7A, TFRC, SEMA4D, ERP44, FCAR, LILRA6, TSPYL1, APOA2, OBP2B, CBS, FCN1, IL32, LY75, CLMP, NTRK2, PTEN, LONP1, COL4A1, SIT1, SRPX, CDH23, LYN, ACE2, ENPP2, GAPDH, NRCAM, IL19, TRAF3, CAPG, SFTPA2, TYMP, FSTL1, FGFR4, KEL, SERPINA11, PBXIP1, LY6D, BST2, TNFSF10, PRRT3, CLGN, CCL26, TSHB, NMI, ITGBL1, FGFR2, LATS1, BSG, CNTN5, GCG, LECT2, MRC1, PON1, CORO1A, AREG, SV2A, PRSS53, ADGRB3, FNDC1, C2, CLEC4A, ZNRD2, SKAP1, AGXT, CLEC6A, GPKOW, NGRN, KIAA0319, SF3B4, PNLIP, ENPP6, HYAL1, MASP1, ADAMTS15, GUCA2A, WARS1, PROK1, ULBP2, SPARCL1, PRDX6, GLYR1, CPA2, AFP, DTX3, ART3, LAIR1, FCAMR, AHCY, SUSD1, HBEGF, NRTN, VWC2L, TPPP3, HSD17B3, SELP, C1orf56, GSTT2B, LAMP3, TIE1, APOBR, TNC, PCDH12, BCAT1, COMP, IGFBPL1, IGFBP1, PBK, BCAN, PLA2G1B, EGFLAM, FOLR1, AGER, ARSA, PI3, FBP1, GLI2, NTRK3, CFD, SCGB3A2, SUSD5, NEFL, KIT, HSD17B14, BPIFA2, MOG, RSPO3, PLAU, TLR3, ALPI, BTN3A2, B2M, GPHA2, CRH, ANKRD54, MYBPC2, THY1, SCARF2, KLB, KITLG, CCN5, ADAMTSL5, NOTCH1, PHYKPL, CRHBP, SDK2, BAIAP2, KLK13, BPIFB1, GIP, PTPRC, OPTC, PDGFC, PTH, MUC13, GALNT10, CELSR2, THAP12, CLEC12A, SEPTIN8, HAVCR2, WIF1, TNFSF13B, DYNLT1, CA6, FCN2, MEP1A, M6PR, LPL, MST1, CDH2, MCEMP1, CD14, CTRL, SWAP70, SNAP25, ESM1, TMPRSS5, PALM, AMN, WFIKKN1, F12, SPTLC1, CPXM1, HRC, ADGRG2, TIMP1, ACP6, CDCP1, CRISP2, ITPA, TNFSF11, SHBG, NAMPT, CD59, NTF3, INSR, CD300A, PLAUR, C2orf69, SLC39A5, DPP7, KIF1C, CTSL, GM2A, ITGAV, GRSF1, GP1BA, NAGPA, PCDH7, SETMAR, CA4, LTA, MMP10, AFAP1, SMARCA2, NPPC, MIF, TNFSF8, CD300C, SH3GLB2, LRPAP1, MERTK, TNFRSF6B, FAM3C, FGF23, TRIM21, XPNPEP2, VMO1, SLITRK6, FUT8, LYZL2, CAPS, CTSO, STAM, ACP5, VCAN, CKB, VIPR1, AMY2A, BMP10, F7, GIMAP8, GFRA1, SEZ6L, CD34, CXCL1, RBFOX3, HSPG2, FAS, CKAP4, SLAMF8, MXRA8, DKK4, VWC2, ADAMTS16, WAS, FLT4, MMP12, OCLN, MFAP4, MAPKAPK2, TAFA5, ENAH, CHAD, PRDX1, ACP1, IL36G, MAN1A2, IL2RA, SELE, CEP112, COL2A1, ACADM, NCAM2, LRP11, NHLRC3, CLEC4M, MRPL46, SFRP4, THBD, CCL27, FCRL5, SSC4D, EFNA4, PRELP, NCS1, SIGLEC1, KLK10, PCYT2, SIGLEC5, QSOX1, KLK14, TNFRSF19, IL22RA1, PODXL2, NFX1, WNT9A, IDO1, CABP2, FGFBP3, ECHDC3, FEN1, SAFB2, MMP7, DXO, STAB2, CCL23, TPSAB1, AKR1C4, SORCS2, NOMO1, CHGB, SNCG, KLRK1, CSPG4, AKAP12, FCRL3, SIGLEC7, TREM2, VEGFB, STX16, INSL4, LGALS3, CCL17, GPRC5C, EPHX2, CDK5RAP3, SCPEP1, THBS4, ISM1, FGF19, CST7, GOT1, MAN2B2, OGN, PSG1, DPP6, GPR158, LEP, TDO2, MEGF9, FGL1, SNX15, NBL1, DNER, TGFA, PCDH17, SSC5D, CSF1, CSNK2A1, CTHRC1, CLUL1, KLRD1, NRP1, ANGPT2, ARHGAP1, VWF, MCAM, KLRB1, TNFRSF4, ADGRF5, CD300LG, SPRR3, FLT3LG, OLR1, TIGAR, FCER2, CD274, TANK, CD244, PTX3, PRKAR1A, ICAM1, GLA, MBL2, DSCAM, EGFL7, CXCL17, MYOM1, FGFBP1, IFNGR1, DPT, MSTN, AIF1L, CR1, C1QA, GRP, NPHS1, HEPACAM2, LCP1, IL1R1, NFIC, COL15A1, CFP, LEFTY2, LYPD8, GGT1, S100A13, RRM2, NOTCH3, SLC39A14, SULT2A1, ALCAM, IFNG, XG, NCAN, EDN1, NT5E, ATP5IF1, AZU1, SCRIB, CNTN3, KAZALD1, LILRB2, LBP, PTPRZ1, CD80, CLEC4C, ENG, MAPK9, ICOSLG, LTBP3, CTF1, APOF, TSC22D1, DSG4, CRYGD, CX3CL1, ALDH2, POMC, IL22, CD99, CCL15, DLL1, NFYA, HEPH, AK1, APCS, TGFBR2, IL1RAP, WFIKKN2, SPOCK1, CD46, GCLM, PYY, SFRP1, AAMDC, SCGB2A2, FCRL2, RNASE3, PLA2G10, THBS2, SOD3, HS3ST3B1, RCOR1, F13B, CBLIF, CFH, FOLH1, CD74, CLEC5A, CSTB, INHBB, LILRA5, FABP4, FAM3B, NELL1, TBC1D17, GPD1, CD207, SCGB3A1, SMOC2, C8B, RNASE1, TGM2, GAL, HSPB6, COL3A1, RAPGEF2, CD48, CST1, EFCAB14, SCGN, EDF1, NT5C, PZP, SLITRK1, VPS37A, MFGE8, CDHR2, HDGF, IL16, MME, SLITRK2, KLRF1, GPNMB, ADA2, VEGFD, ERN1, ATXN2L, CERT1, REG3A, WFDC12, ANGPTL7, MRPL24, TFPI2, HMOX2, SSH3, IL1R2, CA5A, SIL1, CCL19, INSL5, SEL1L, BPIFB2, PSPN, CDHR1, ROBO1

Column: 12933_2025_3034_MOESM1_ESM.xlsx-Table_S34-Unnamed_18
Genes (233): NRCAM, TNFRSF11A, PHOSPHO1, TNFRSF21, LGMN, MMP9, FBLN2, ACE2, IDUA, ZNRD2, MET, VEGFA, FABP2, CHCHD10, TINAGL1, AGR2, MYL11, TFRC, PRSS8, LILRA5, LRIG1, WFDC2, SCLY, TNFRSF12A, XG, MPO, IL18R1, FCER2, GIPC2, MMP7, IGF2R, BCL2L11, SPINK1, CCN3, IGFBP3, TCN2, TGOLN2, MMP3, FURIN, CES2, IGDCC4, IL7R, STC2, RBFOX3, THY1, ADAMTS15, CLEC6A, GPR15LG, CHAD, CD99, HGF, CCL20, ADM, FCAMR, SERPINA11, CLEC1A, ALDH3A1, PSPN, CLEC4G, LAG3, LECT2, VWC2, CD276, ITGA11, PTPRB, IGFBPL1, CEACAM5, GSN, CA6, NPPB, NEFL, MYBPC1, THOP1, SORT1, HRC, AGRN, ENPP6, TNFRSF8, CD300A, CD1C, GFRA1, LRP11, CLEC14A, RSPO1, SCG2, SERPINB8, ALCAM, CCL17, SCARF1, B2M, IL6, ATRAID, ACVRL1, BPIFA2, PILRB, CLSTN2, TNFRSF4, SORCS2, ASGR1, CALCB, GDF15, PPP1R9B, RBP2, TNFRSF10B, RETN, CD34, SERPINA3, TNNI3, MAMDC2, LRRN1, PGA4, GRP, AMIGO2, CPM, IGFBP7, NPDC1, TGFBR2, CLEC3B, PCBD1, AGRP, APOC1, SULT2A1, GGT1, CCL23, LILRB2, HPGDS, GGH, ENPP5, PTN, CXCL17, CTHRC1, GPRC5C, MSR1, CA14, AMBP, PCSK9, GAST, FLT4, EPS8L2, CDCP1, SCARF2, MMP12, PLIN1, TNFRSF10A, CHGA, TCTN3, GIMAP8, CGREF1, LAMP3, PLAT, LBP, CXCL13, CD74, BRK1, RGMA, CEACAM6, LY6D, DSG4, SIGLEC8, DKK4, VIT, CDH2, TYRP1, DNER, ELN, SPINT1, ITGBL1, ADGRG2, CPXM2, KLK4, CXADR, CCL14, GRPEL1, CDSN, GGT5, KIT, COL15A1, HSD11B1, LAMA4, HAVCR1, CD5, IL17C, FCAR, TNFRSF17, SPON2, EDA2R, REN, MST1, FOLR1, OMD, KRT19, THBS2, CKAP4, DPT, ADAM12, LTBP2, CCN4, ADA2, NPL, CHRDL1, KRT8, DMP1, CRELD1, LONP1, LRTM2, LPA, FABP4, B4GAT1, RAB6A, OSCAR, LGALS4, BST2, CDHR2, CTSL, PGLYRP1, IMMT, YAP1, IL2RA, PHLDB1, MXRA8, TNFRSF11B, MLN, EFCAB14, CDC27, COX5B, SCN4B, PGF, PON1, C1QTNF1, DTX3, PLTP, LETM1, FETUB

Column: 12933_2025_3034_MOESM1_ESM.xlsx-Table_S34-Unnamed_19
Genes (84): BCAN, KLK4, CFD, WFDC2, SPINT1, CRIP2, ADGRD1, IL7R, FABP4, EGFR, DCBLD2, IL15, FOLR1, SFTPA2, S100A12, OSCAR, LY6D, SIGLEC10, FGF23, MSR1, EDA2R, MMP12, PRSS2, APOC1, TYRP1, NEFL, CD5, DPP4, PGA4, PGF, HSPB6, CD4, APOM, RAB6A, CALCA, THBS2, IL6, PLAT, NRP1, IFI30, LRRN1, SERPING1, NFASC, TREM2, ALDH3A1, REN, CTHRC1, ANG, REG1B, CCN3, CLMP, IGDCC4, ADGRG2, TNFRSF6B, CEACAM5, ENPP5, LAMP3, ULBP2, CILP, ICAM5, ADGRG1, HJV, KIR2DL2, HAVCR1, PTPRB, THY1, CDCP1, PRSS8, IL22, CXCL17, TNFRSF10B, SIT1, APOF, RBFOX3, NCAN, ALPP, IGSF8, FGFBP1, KITLG, CHGA, TNFRSF8, CA6, PGLYRP1, TFF3

Column: 12933_2025_3034_MOESM1_ESM.xlsx-Table_S34-Unnamed_20
Genes (98): FBLN2, PILRA, SIGLEC8, ENPP7, PRG2, AGR2, NEFL, ITGA11, HEG1, WNT9A, ELN, CD5, KRT19, CTSL, CHGA, HPGDS, BCAN, NPPB, ITGAV, IL6, PRSS8, CD79B, IL19, CDCP1, CXCL17, TYRP1, FABP3, GDF15, ATRAID, LILRA5, ADA2, CCN3, EDA2R, CNTN5, PON1, LTBP2, TNFRSF1B, AMBP, SPON1, TIMD4, SDC1, TNFRSF11B, NECTIN4, PLXNB2, BTN2A1, CDH2, CEACAM5, CLEC3B, CRIP2, FETUB, LTBR, FSTL1, TNFRSF14, SEPTIN8, LMOD1, OMG, DCBLD2, IL4R, SEL1L, TNC, CD300C, ACTA2, CCN5, SPON2, RNASE4, CHI3L1, ACE2, MRC1, SPINT1, BSG, WFDC2, CTHRC1, CEACAM6, PSG1, PGF, EPHB4, MMP12, EGFL7, NELL1, COL6A3, NCAN, ADGRG2, LY9, MERTK, CRIM1, HAVCR1, FCRLB, REG3A, CPM, AGRN, EGFR, SPINK4, CCDC80, ULBP2, OCLN, CA6, HSPG2, ADAM12

Column: 12933_2025_3034_MOESM1_ESM.xlsx-Table_S35-Unnamed_1
Genes (91): EFCAB14, B4GAT1, MST1, FCER2, MMP12, GFRA1, TFRC, ADM, ENPP6, THBS4, THBS2, ZNRD2, BST2, IL18R1, CRELD1, B2M, TNFRSF4, SSC4D, NRCAM, ATRN, ICOSLG, SPINT1, LRTM2, IGDCC4, FABP4, VWC2, ISM1, ADA2, PGA4, ENPP2, TNFRSF17, PRSS8, CALCB, BRK1, SFRP4, FCAR, MAN2B2, ATXN2L, MFAP4, IDUA, NEFL, ADGRG2, CDHR2, PHOSPHO1, PON3, SORCS2, DMP1, CD74, GLA, CD99, ABCA2, PSPN, CLEC6A, CTSL, NCAN, TCN2, CALB2, SLAMF8, FLT4, PTN, MEGF9, LCP1, REN, CCL19, EDA2R, WFIKKN2, PON1, MXRA8, SFRP1, CXCL17, TNFRSF10A, GRP, GPRC5C, PLIN1, HSD11B1, DKK4, SIGLEC7, DSG4, IL7R, XG, DPT, CTHRC1, HRC, CHAD, CCN3, ACE2, LECT2, LACRT, RGMA, CDCP1, IL17C

Column: 12933_2025_3034_MOESM1_ESM.xlsx-Table_S35-Unnamed_2
Genes (30): TNFRSF6B, DPP4, SPINT1, FGFBP1, PALM, ENPP6, CRH, PRSS8, CDCP1, NRP1, NEFL, CA6, CTHRC1, IGDCC4, LAMP3, ADGRD1, THY1, REN, ADGRG2, GAL, EDA2R, FGF23, CLMP, HSPB6, RBFOX3, FABP4, IL7R, NCAN, CXCL17, MMP12

Column: 12933_2025_3034_MOESM1_ESM.xlsx-Table_S35-Unnamed_3
Genes (38): OMG, ADGRG2, ENPP7, BMPER, PRSS8, TFRC, LTBR, HSPG2, MERTK, CCN5, TAFA5, ADA2, EGFL7, LILRA5, ULBP2, PON1, CXCL17, CCN3, CDCP1, NEFL, MMP12, SPINT1, OCLN, CTHRC1, ACE2, NCAN, WNT9A, FABP4, PSG1, CRIM1, CD300C, EDA2R, REG3A, CA6, CNTN5, ITGAV, SEPTIN8, FSTL1

Column: 12933_2025_3034_MOESM1_ESM.xlsx-Table_S35-Unnamed_4
Genes (104): CDCP1, ICOSLG, CRELD1, FCER2, TGFBR2, MFAP4, CTHRC1, MMP3, CD300C, PTN, PHOSPHO1, MST1, FCAR, SSC4D, COL15A1, SHBG, CXCL17, EDA2R, ENPP6, BST2, CCN4, B2M, THBS2, HRC, TNFRSF21, DSG4, SFRP4, CSF3, LRTM2, CHAD, MXRA8, GIMAP8, RGMA, LBP, CLEC6A, VWC2, LAMP3, CD74, DTX3, COL3A1, LCP1, KIT, BPIFA2, CD99, FABP4, ATXN2L, ATRN, PON1, XG, HSD11B1, TNFRSF10A, PGA4, TNFRSF4, CCL17, ACE2, ENPP2, LY6D, DMP1, GRP, HPGDS, IL18R1, THY1, PSPN, DKK4, FLT4, CALCB, MEGF9, THOP1, VWF, LECT2, REN, MMP12, PRSS8, TFRC, EFCAB14, ADGRG2, RBFOX3, IL17C, CCN3, GFRA1, WFIKKN2, TNFRSF17, NEFL, LILRA5, IL7R, ADA2, GPRC5C, BRK1, CD34, B4GAT1, DPT, IGFBPL1, SCN4B, MAN2B2, NRCAM, PLIN1, SORCS2, IL36G, CD14, LRP11, ZNRD2, ISM1, CTSL, ADM

Column: 12933_2025_3034_MOESM1_ESM.xlsx-Table_S35-Unnamed_5
Genes (40): APOM, LY6D, CXCL17, CDCP1, LAMP3, KIT, APOF, ADGRD1, ADGRG2, DCBLD2, SLITRK1, KIR2DL2, ADAMTS15, IL7R, TNFRSF6B, ACP5, THY1, NEFL, REN, TFRC, CA6, CTHRC1, MMP12, FGF23, OCLN, CCN3, ULBP2, RBFOX3, CALCA, SIT1, FCAMR, NRP1, EDA2R, NCAN, FABP4, PRSS8, CRH, PGA4, FGFBP1, SERPING1

Column: 12933_2025_3034_MOESM1_ESM.xlsx-Table_S35-Unnamed_6
Genes (42): CD300C, MRC1, EDA2R, OMG, REG3A, ENPP7, FSTL1, ULBP2, CCN5, CTSL, NCAN, OCLN, ITGAV, CNTN5, ITGA11, TNC, SEL1L, EGFL7, CDH2, HSPG2, CDCP1, SEPTIN8, ADGRG2, NEFL, CTHRC1, TIMD4, CCN3, BSG, TAFA5, DCBLD2, MMP12, LTBR, ADA2, HPGDS, PRSS8, WNT9A, LILRA5, PSG1, CA6, MERTK, ACE2, CX3CL1

Column: 12933_2025_3034_MOESM1_ESM.xlsx-Table_S35-Unnamed_7
Genes (90): LBP, SORCS2, THBS2, SHBG, PON1, GPRC5C, CTHRC1, SFRP4, CALCB, ENPP2, BST2, IL7R, GFRA1, DKK4, RGMA, CD74, THOP1, DTX3, CCN3, IL18R1, HRC, TNFRSF10A, FLT4, ICOSLG, PTN, LCP1, MMP12, TNFRSF4, WFIKKN2, SSC4D, LAMP3, ATXN2L, FCER2, CCN4, TGFBR2, DSG4, MMP3, ADM, EFCAB14, NEFL, MST1, HSD11B1, ENPP6, CDCP1, LECT2, KIT, TNFRSF17, ISM1, XG, DPT, ADGRG2, GRP, IL36G, CRELD1, CXCL17, EDA2R, FCAR, COL3A1, NRCAM, PRSS8, AMBP, PSPN, CTSL, ADA2, CLEC6A, ZNRD2, LRP11, PLIN1, REN, CDHR2, PHOSPHO1, SCN4B, CD99, DMP1, B2M, RBFOX3, LRTM2, GIMAP8, IL17C, CHAD, CD34, B4GAT1, VWC2, THBS4, TFRC, MEGF9, FABP4, CSF3, LILRA5, ACE2

Column: 12933_2025_3034_MOESM1_ESM.xlsx-Table_S35-Unnamed_8
Genes (33): SIT1, EDA2R, REN, ADAMTS15, TFRC, PRSS8, SERPING1, CDCP1, CA6, FGF23, KIR2DL2, CALCA, KIT, NEFL, CXCL17, CCN3, FABP4, THY1, TNFRSF6B, NRP1, MMP12, ULBP2, FOLR1, RBFOX3, APOM, NCAN, CTHRC1, LAMP3, ADGRG2, IL7R, ADGRD1, PALM, FGFBP1

Column: 12933_2025_3034_MOESM1_ESM.xlsx-Table_S35-Unnamed_9
Genes (42): LTBR, IL19, ADA2, FSTL1, AMBP, CLEC6A, TNC, NELL1, SEPTIN8, ITGA11, PSG1, PENK, EDA2R, LILRA5, WNT9A, CCN3, OCLN, CDCP1, OMG, CD300C, BSG, ULBP2, TAFA5, MMP12, CA6, CTHRC1, CX3CL1, MRC1, EGFL7, CDH2, HPGDS, CNTN5, ACE2, ITGAV, PRSS8, HSPG2, NCAN, CCN5, REG3A, TIMD4, NEFL, MERTK

Column: 12933_2025_3034_MOESM1_ESM.xlsx-Table_S35-Unnamed_10
Genes (97): KIT, CRELD1, FCER2, KLB, DSG4, CXCL17, CCN3, HRC, ACE2, ICOSLG, TGFBR2, CHAD, MAN2B2, EFCAB14, ATXN2L, CALCB, REN, HSD11B1, ENPP2, LILRA5, CTHRC1, B4GAT1, PLIN1, PON1, DPT, THBD, COL15A1, CDH2, LAMP3, CD300C, CLEC6A, BST2, NRCAM, SCN4B, PGA4, MMP3, SFRP4, CCN4, ADA2, LY6D, LECT2, WFIKKN2, ADGRG2, MFAP4, FABP4, PHOSPHO1, FLT4, DMP1, DKK4, MYL11, APOM, NEFL, CSF3, PSPN, TNFRSF10A, B2M, RBFOX3, TFRC, THOP1, CD99, ERN1, ENPP6, VWC2, SPINT1, FCAR, PTN, IL17C, ATRN, XG, CTSL, TACSTD2, SORCS2, MMP12, MST1, ISM1, LRTM2, THBS4, GRP, EDA2R, DTX3, ZNRD2, ADM, PRSS8, THBS2, TNFRSF4, LCP1, IL18R1, SSC4D, CD74, IL36G, GPRC5C, CDCP1, RGMA, CD34, TNFRSF17, GIMAP8, IL7R

Column: 12933_2025_3034_MOESM1_ESM.xlsx-Table_S35-Unnamed_11
Genes (35): KIT, ACP5, CTHRC1, NEFL, ADGRD1, FABP4, REN, APOF, LAMP3, CXCL17, KIR2DL2, FGF23, EDA2R, SPINT1, CDCP1, TNFRSF6B, LY6D, CALCA, IL7R, RBFOX3, APOM, NCAN, CCN3, SERPING1, ADAMTS15, SIT1, TFRC, MMP12, PRSS8, THY1, CA6, ADGRG2, BTN3A2, ULBP2, FOLR1

Column: 12933_2025_3034_MOESM1_ESM.xlsx-Table_S35-Unnamed_12
Genes (42): LILRA5, SEPTIN8, LTBR, HSPB6, ITGA11, TIMD4, SPINT1, WNT9A, TFRC, CTHRC1, CNTN5, FABP4, EDA2R, BSG, OMG, ITGAV, CD300C, CDH2, PON1, CDCP1, FSTL1, MERTK, MMP12, CA6, ULBP2, NEFL, ACE2, EGFL7, NCAN, REG3A, CLEC6A, CCN5, CCN3, CRELD1, ADA2, HSPG2, PRSS8, HPGDS, PSG1, ENPP7, TNC, OCLN

Column: 12933_2025_3034_MOESM1_ESM.xlsx-Table_S35-Unnamed_13
Genes (95): HRC, BST2, PTN, NRCAM, PHOSPHO1, LAMA4, XG, DKK4, ZNRD2, CCL17, CA6, BPIFA2, ALCAM, THY1, CDHR2, RBFOX3, CD300A, CTHRC1, CD99, LILRB2, ADM, IGFBPL1, SERPINA11, CXCL17, THOP1, THBS2, CD34, LILRA5, PSPN, LY6D, CDCP1, FOLR1, CD74, CCN4, IL2RA, DPT, ACE2, CTSL, LECT2, DSG4, SULT2A1, ENPP6, PON1, ADA2, GRP, LONP1, ITGBL1, DTX3, RGMA, CKAP4, ADAMTS15, MMP12, FCER2, B4GAT1, TNFRSF17, IL7R, GIMAP8, TFRC, TCTN3, PRSS8, CLEC6A, FLT4, LRP11, CHAD, GPRC5C, MXRA8, MMP7, EFCAB14, TNFRSF10A, LBP, FCAR, BRK1, TGFBR2, COL15A1, MMP3, LAMP3, KIT, CDH2, NEFL, B2M, CCN3, CRELD1, VWC2, MMP9, FCAMR, DNER, FABP4, MST1, SCARF2, CCL23, GGT1, SORCS2, TNFRSF4, ADGRG2, GFRA1
